Paper: PMC3753337
Source: Rummagene, which extracts columns of genes from supplementary tables. Genes are given as human symbols even where the study used another organism, and not in the table's order.

Column: pone.0072182.s014.xls-Feuil1-Unnamed_4
Caption: [22] on the human reference genome. We characterized 34 rearrangements for both cell lines (**Table S4**)  Validated structural variants (SVs) analyzed at the base pair level. (XLS)  Click here for additional data file
Genes (25): ALK CDK18 CDX1 COP1 DAB1 EYA2 FAAH FHIT GCLM KLHL29 LRATD1 MYT1L PFAS PLEKHH2 RABGAP1L RDH13 ROBO2 ROR1 SLC6A17 TENM4 THADA TNNT1 TP53BP2 TPR UBXN2A

Column: pone.0072182.s014.xls-Feuil1-Unnamed_5
Genes (22): ALK AVPR1B CDX1 CNTN3 FAAH FHIT LTBP1 MOB3C NEXN NFIA PAPPA2 PARP1 PDGFRB RDH13 ROBO2 SLC6A17 STARD3 STOX2 TNNT1 UBXN2A VIT XRCC3

Column: pone.0072182.s012.xls-CLB-Ga-Intra-Unnamed_32
Caption: analysis of the CLB-Ga sample identified 7 inter-chromosomal rearrangements (Figure 1A, Table 2 and **Table S2**)  Structural variants predicted by SVDetect for 2 tumors and 3 cell lines. See Methods S1 for filters applied.(XLS)  Click here for additional data file
Genes (158): ABCB11 ABCC4 ABHD17A ADAMTS6 ANKFY1 ARHGEF4 ARSG ASAP1 ATP11A ATP2A3 ATP2B2 ATP2C2 ATPAF1 ATRNL1 ATXN7L1 BCL7A CACNA1C CALB2 CAMK1D CAMTA1 CCDC126 CCSAP CDH4 CDX1 CFAP61 CHODL CLIP2 CLTCL1 CMIP COL23A1 COMMD9 COPG1 CRTAM DAB1 DDAH1 DLG2 DLGAP2 DRC8 DSCAM DYM ERBB4 ERG ERVV-1 F10 FANCL FGF12 FGGY FRYL GABBR2 GALNT10 GALNTL6 GNG2 GPIHBP1 GRM1 GTF2F2 HACL1 HCN1 HECTD4 HNRNPC HSD17B11 IL1RAPL2 IPO7 ITGA4 ITPR2 JAM3 KIAA1217 LAMP1 LMBR1 LMNTD1 LRRC17 LRRC20 LSG1 MCTP2 MELK METTL21C MSI2 MTNAP1 MVB12B MYO10 NAV2 NBEAL1 NDST3 NEK4 NFE2L3 NKAIN3 NLGN1 NPHS1 NTRK2 NUMB OGDHL OR2L13 PALM2AKAP2 PCDH15 PEX5L PHF2 PIAS4 PIK3R6 PKHD1 PLD4 PPP2R5C PRDM16 PRIM2 PRKCE PROZ PRRT3 PTPRD PTPRN2 PXDNL RALY RBFOX1 RBM6 RFX4 RIN3 RNF214 RPS6KA2 RTN4RL1 RYBP SARDH SDC2 SEH1L SETD7 SFXN5 SGK3 SGMS1 SLC35F3 SLC5A10 SLIT1 SNRNP27 SNTG1 SNTG2 SPIN1 SPTA1 SREBF1 STAG1 STK33 STXBP5L SUPT6H SYNE2 SYNE3 SYT1 SYT17 TAF4 TBC1D13 TFEB THBS2 TNS3 TPO TRAPPC9 TRIM58 TSHZ2 TSNARE1 UBE2G1 UTP20 VN1R4 WWOX ZNF487 ZNF490 ZNF880

Column: pone.0072182.s012.xls-CLB-Ga-Intra-Unnamed_34
Genes (150): ABCB11 ABCC4 ADAMTS6 ANKFY1 ARHGAP19 ARHGEF4 ARSG ASAP1 ATP11A ATP2A3 ATP2B2 ATP2C2 ATPAF1 ATRNL1 ATXN7L1 BCL7A CACNA1C CALB2 CAMK1D CAMTA1 CCDC126 CCSAP CDH4 CDX1 CFAP61 CHODL CLTCL1 CMIP COL23A1 COMMD9 COPG1 DAB1 DDAH1 DLGAP2 DRC8 DSCAM DYM ERBB4 ERG ERVV-2 F10 FANCL FGF12 FGGY FRYL GABBR2 GALNT10 GALNTL6 GNG2 GOLGA7 GRM1 GTF2F2 HACL1 HCFC2 HCN1 HECTD4 HSD17B11 IL1RAPL2 IPO7 ITGA4 ITPR2 JAM3 KIAA1217 LAMP1 LMBR1 LMNTD1 LRRC17 LRRC20 LSG1 MCTP2 MELK MTNAP1 MVB12B MYO10 NAV2 NBEAL1 NDST3 NEK4 NFE2L3 NKAIN3 NLGN1 NPHS1 NTRK2 NUMB OGDHL OR2L13 PALM2AKAP2 PCDH15 PDYN PEX5L PHF2 PIAS4 PIK3R6 PKHD1 PPEF2 PPP2R5C PRDM16 PRKCE PROZ PTPRD PTPRN2 PXDNL RALY RBFOX1 RBM6 RFX4 RNF214 RPS6KA2 RTN4RL1 SARDH SDC2 SEH1L SETD7 SFXN5 SGK3 SGMS1 SLC35F3 SLC4A8 SLC5A10 SNRNP27 SNTG1 SNTG2 SPIN1 SPTA1 SREBF1 STAG1 STK33 STXBP5L SUPT6H SYNE2 SYNE3 SYT1 SYT17 TAF4 TBC1D13 TBKBP1 TFEB THBS2 TNS3 TOMM7 TPO TRAPPC9 TRIM58 TRO TSHZ2 TSNARE1 UBE2G1 WWOX YIPF4 ZNF490

Column: pone.0072182.s012.xls-CLB-Re-Inter-Unnamed_31
Genes (29): ADGRF3 ADRA1A ALK ASAP2 ATAD2B BABAM2 COLEC11 CRIM1 DRC1 EIPR1 GREB1 KLHL29 KRTCAP3 LRATD1 LTBP1 MYT1L NBAS OTOF PKDCC PLEKHH2 RAB10 SLC8A1 SNTG2 SOS1 STARD3 TENM4 THADA TP53BP2 TRAPPC12

Column: pone.0072182.s012.xls-CLB-Re-Inter-Unnamed_33
Genes (20): ADAMTS9 ARL6IP5 ATXN7 CADPS CLPTM1L CNTN3 EOGT FHIT FOXP1 FRMD4B GSK3A GXYLT2 MAGI1 MITF PDZRN3 PRICKLE2 PTPRG ROBO2 SLC25A26 XRCC3

Column: pone.0072182.s012.xls-CLB-Re-Intra-Unnamed_32
Genes (206): ACOT12 ADAM22 ADCY8 AFF2 AK8 ALK AMPH ANK1 APBA1 APOLD1 ARHGAP21 ARHGEF10 ARHGEF33 ARMH3 ASAP2 ASPRV1 ATAD2B ATIC ATP9B BABAM2 BBX BCL2 BSND C2CD2 C4orf51 CAPN13 CBFA2T3 CCDC63 CCDC88C CDA CDK5RAP2 CELF4 CELSR1 CFAP20DC CHST9 CIB4 CIROZ CLIC6 CMIP CNTN4 CNTNAP2 COL17A1 CPM CRIM1 CRPPA CSGALNACT1 CSMD3 CYB5B DCDC1 DLEC1 DNAJC8 DOK6 DPP6 DPYSL5 DTWD2 DYM EFR3B EIPR1 EML5 EOGT ERBIN ERC1 EVC2 FBXL14 FGF12 FGGY FHIT FKBP5 FNIP2 FOCAD FRAS1 FSTL4 FSTL5 G2E3 GABBR2 GALNT13 GAREM2 GDA GHR GMDS GMIP GREB1 HDAC4 HOMER2 HPCAL1 HS1BP3 HSPG2 ICA1 IFT52 IGF1 IRF2 ITSN2 KCNK3 KIF3B KIF3C KLHDC4 KLHL29 LARP7 LBP LCE1E LDLRAD3 LPA LRFN2 LRP1 LRRFIP1 LRRTM4 LTBP1 LUZP2 MAGI1 MAN1B1 ME1 MEMO1 MGAT4C MPP3 MROH1 MTA3 MTHFD1L MYCN MYO10 MYOCD MYOM2 MYT1L NBAS NCOA1 NECTIN1 NEDD4L NLN NTF3 NTM OPCML PAIP1 PARP10 PEPD PIK3C2G PIK3CD PITPNC1 PLA2G2C PLA2R1 PLB1 PLPPR2 PRICKLE2 PRKCZ PRKG1 PTPRN2 PTPRZ1 PTRHD1 QTRT1 RAB10 RAD52 RASGEF1C RCAN2 RPRD2 RPS6KA2 RSPH1 RSPH14 RUFY1 SBF2 SCARA5 SDK1 SEMA3A SGCZ SH3PXD2A SHISA9 SLC20A1 SLC25A25 SLCO3A1 SLIT3 SMAD3 SNTG2 SPATA13 SPI1 STKLD1 SYNDIG1 TAF1B TAFA1 TDRD5 TECPR1 TG THADA THSD4 TLL2 TMCC2 TMEM163 TMEM18 TMTC1 TOGARAM2 TPO TRIB2 TRIM37 TRIM54 TRPM2 TSHZ2 UBE2QL1 UBE2U UBXN2A UIMC1 USP40 VWA3B WDCP WNK2 XYLT2 ZBTB26 ZC3H12D ZNF236 ZNF385D ZNF521

Column: pone.0072182.s012.xls-CLB-Re-Intra-Unnamed_34
Genes (202): ACOT12 ADAM22 ADAMTS9 ADCY8 AFF2 AK8 ALK AMPH APBA1 APOLD1 ARHGAP21 ARHGEF10 ARHGEF33 ARL6IP5 ARMH3 ATAD2B ATL2 ATP13A1 ATP9B BBX BCL2 BSND C2CD2 C4orf51 CBFA2T3 CCDC63 CCDC88C CDA CDK5RAP2 CELF4 CELSR1 CENPU CHST9 CIROZ CLIC6 CMIP CNTN4 CNTNAP2 COL17A1 CPM CRIM1 CRPPA CSGALNACT1 CSMD3 CYB5B DHX57 DLEC1 DNAJC24 DNAJC8 DNM2 DNMT3A DOK6 DPP6 DTNB DTWD2 DYM EML4 EML5 ERBIN ERC1 EVC2 FBXL14 FEZ2 FGF12 FGGY FHIT FKBP5 FNIP2 FOCAD FRAS1 FSTL4 FSTL5 G2E3 GABBR2 GALNT13 GDA GHR GMDS GPATCH11 GREB1 GRINA HAAO HDAC4 HOMER2 HSPG2 ICA1 IFT52 IGF1 KIF3B KLHDC4 KLHL29 LBP LDLRAD3 LPA LRFN2 LRP1 LRRFIP1 LRRTM4 LTBP1 LUZP2 MAGI1 MAP4K3 ME1 MEMO1 MFSD2B MGAT4C MROH1 MRPS9 MTA3 MTHFD1L MYO10 MYOCD MYOM2 MYT1L NECTIN1 NEDD4L NLN NOL10 NTF3 NTM OPCML OR7A10 PAIP1 PDIA6 PEPD PGD PIK3C2G PIK3CD PKDCC PLA2G2C PLA2R1 PLB1 PLEKHH2 POU2F3 PPP1R1C PPP4R2 PRICKLE2 PRKCZ PRKG1 PSD2 PTPRN2 PTPRZ1 RAD52 RASGEF1C RCAN2 ROBO1 RPRD2 RPS23 RPS6KA2 RSPH1 RSPH14 RUFY1 SBF2 SCARA5 SDK1 SELENOI SEMA3A SGCZ SH3PXD2A SHISA9 SLC25A25 SLCO3A1 SLIT3 SLK SMAD3 SMC6 SOS1 SPATA13 SPI1 SRRM1 STKLD1 STOX2 SYNDIG1 TAFA1 TBC1D3 TDRD5 TECPR1 TG THADA THSD4 TLL2 TMEM163 TMTC1 TOGARAM2 TRIM37 TRIM54 TRPM2 TSHZ2 TTC27 UBE2QL1 UBE2U UIMC1 VIT VWA3B WNK2 XYLT2 YPEL5 ZC3H12D ZNF236 ZNF385D ZNF521 ZNF79

Column: pone.0072182.s012.xls-NB1141-Intra-Unnamed_32
Genes (133): ABCA10 ABL2 ACOT11 ACOT7 ADAM7 ADGRB1 ADGRL2 ALPL ANP32E ASTN1 ATP2B4 BRD3OS BRINP2 C1orf21 C6orf118 CAMTA1 CASZ1 CBX1 CD34 CDK18 CELSR2 CFAP45 CFAP57 CIROZ CLIC4 CNBD1 CNTNAP2 COP1 CRTC2 CSNK1G2 CTCF CTPS1 DACT2 DENND1B DFFA DGCR2 DHX9 DIPK1A DNTTIP2 DPP10 ECHDC2 EIF3H EPHA3 FAAH FGF12 FKBP5 FUBP1 GALM GALNTL6 GCK GCLM GLRA3 GON4L HHAT HIVEP3 HSD17B4 IGSF8 IL19 IL22RA1 INO80D IRAK2 KAZN KCNH7 KCNIP1 KCNJ6 KIF1A KIF26B LARGE1 LARS1 LAX1 LGR6 LPCAT3 LRBA LRP1B LRP2 LRP8 LRRC7 MAP3K15 MAP7D1 MEF2C MLIP MOB3C MOXD1 MRNIP MRPS21 MTOR MYLK4 MYT1L NADK NEGR1 NEXN NFIA NRG3 NSUN4 NTSR1 P3H2 PAPPA2 PCDH11X PEX14 PITPNM1 PRKCZ PROZ PTPRF PTPRN2 RAP1GAP RASGRP3 RERE RGS7 RNF223 ROR1 RTKN2 SDK2 SFMBT1 SLC44A5 SLC4A1AP SLC6A17 SORCS2 SPSB1 ST3GAL3 ST6GALNAC3 SVBP TMEM192 TMEM201 TRIM63 TSSK3 UTP25 WASF2 WDR76 WLS XRCC4 ZDHHC21 ZNRF1 ZRANB2

Column: pone.0072182.s012.xls-NB1141-Intra-Unnamed_34
Genes (106): ABCA10 ABL2 ADGRB1 ADGRL2 ANKRD13C ASPM AVPR1B BRD3OS C1orf21 CABS1 CAPN2 CBX1 CDC42BPA CLIC4 CNBD1 CNTNAP2 CR1 CSNK1G2 CTCF CYRIA DAB1 DACT2 DENND1B DGCR2 DIPK1A DNAJC6 DPP10 ECHDC2 EIF3H EPHA3 ERO1B FGF12 FKBP5 FMN2 GALNTL6 GCK GCLM GLRA3 GPR137B HHAT HSD17B4 IGSF8 INO80D IRAK2 ITLN2 KCNH7 KCNIP1 KCNJ6 KIF1A KIF26B KLHL12 LARGE1 LARS1 LPCAT3 LRBA LRP1B LRP2 MACF1 MAP3K15 MEF2C MLIP MOXD1 MRNIP MTARC1 MTOR MTUS1 MYLK4 MYT1L NEK2 NRG3 NTSR1 OR11L1 OR52N1 OSBPL9 P3H2 PARP1 PCDH11X PITPNM1 PROZ PTPRF PTPRN2 RABGAP1L RASGRP3 RERE RGS7 RHBG RNF19B RTKN2 RYR2 SDK2 SFMBT1 SLAMF1 SLC4A1AP SLC6A17 SMYD3 SORCS2 ST6GALNAC3 SYNC TMEM192 TPR USH2A WDR76 XPR1 XRCC4 ZDHHC21 ZNRF1

Column: pone.0072182.s012.xls-NB1142-Inter-Unnamed_31
Genes (5): BCLAF1 CLIC5 ESR1 HNMT MAP2K3

Column: pone.0072182.s012.xls-NB1142-Intra-Unnamed_32
Genes (58): ADARB1 ADARB2 ADCY2 C5AR2 CAMK1D CCDC170 CD164 CDH13 CEP89 CILK1 CLPSL1 CNTLN CYB5R4 DCDC1 DLG1 DNAJC8 DYSF EFCAB5 EML5 EYS FAM120A FBXL4 FGGY FOXO3 GLP1R HIGD1A ISYNA1 KCNQ5 KDM2B KDM4C KHDC1 KHDRBS2 KIF6 KLHL24 LEPR LMNTD1 MACROD2 MARCHF1 MEGF6 MINDY2 MLIP MLLT3 OR2L13 PBX4 PLCB1 PPARD PSMC3 QRFPR RHAG RUSC2 SCN3A SGSM2 TCERG1L TENM4 TG TNFSF13B ULK1 WIZ

Column: pone.0072182.s012.xls-NB1142-Intra-Unnamed_34
Genes (61): ADARB1 ADARB2 ADCY2 BEND3 C17orf67 CAMK1D CASP8AP2 CDH13 CEP89 CHMP2A CLPS CNTLN DLG1 DNAJC24 DNAJC8 DYSF EFCAB5 EML5 EYS EZR FAM120A FAT2 FBXL4 FBXO9 FGGY FOXO3 GON4L GTF3C6 HIGD1A KCNQ5 KDM2B KDM4C KHDRBS2 KLHL24 KLK1 LEPR LMNTD1 LYPD3 MACROD2 MARCHF1 MEGF6 MINDY2 MLIP MLLT3 NCOA7 NUP43 OR2L13 PLCB1 QRFPR RBMS2 RUSC2 SCN3A SGSM2 SMARCA4 TCERG1L TENM4 TG TNFSF13B TRIM28 ULK1 ZNF708

Column: pone.0072182.s012.xls-LL-Ga-Intra-Unnamed_32
Genes (67): ABCA1 ADAMTS2 AGXT AKAP13 ANK1 ANK3 ANKRD13A ANO2 ARID1B ASB9 BCR BHLHE40 CABP5 CACNA2D3 CARMIL1 CD7 CEMIP CIMIP6 CSMD1 DACH2 DAGLA DYNC2I2 EPHA5 ERBB4 EYS FBXL2 GLI2 GRID2 HS2ST1 HSD17B11 KCNIP4 KCTD12 KIAA1217 KLRC3 LBR LMBR1 LMNTD1 LSAMP MARCHF1 MAST4 ME3 NBEAL1 NELFB NRG3 P3H1 PC PDGFRB PLD5 PRNP PTPRN2 PXDNL PXT1 QRICH2 RALYL RGL1 ROBO1 ROCK2 RPTOR SEMA3E SFMBT1 SH3RF3 SLC12A1 THBS2 TMEM192 TNPO3 TSC2 XDH

Column: pone.0072182.s012.xls-LL-Ga-Intra-Unnamed_34
Genes (68): ABCA1 ADAMTS2 AGXT AKAP13 ANK3 ANKRD13A ANO2 ARID1B ASB9 BCR BHLHE40 C20orf173 CABP5 CACNA2D3 CARMIL1 CEMIP CIMIP6 CSMD1 DACH2 DAGLA DDTL DYNC2I2 EPHA5 ERBB4 EYS FBXL2 GLI2 GRID2 HS2ST1 HSD17B11 KCNIP4 KCTD12 KIAA1217 KLRC3 LBR LMBR1 LMNTD1 LSAMP MARCHF1 MAST4 ME3 NBEAL1 NRG3 PC PDGFRB PKD1 PLD5 PRNP PTPRN2 PXDNL PXT1 QRICH2 RALYL RBM6 RGL1 ROBO1 ROCK2 RPTOR SECTM1 SEMA3E SFMBT1 SH3RF3 SLC12A1 SLC2A11 THBS2 TMEM192 TNPO3 XDH
